Source: Rummagene, which extracts columns of genes from supplementary tables. Genes are given as human symbols even where the study used another organism, and not in the table's order.

Genes (46): ABCC9, ADAMTS3, AFF1, AFF2, C1QTNF7, CC2D2A, CCDC170, DGAT1, EFNA1, EPS8, FANK1, GHR, GINS4, GPC3, GPM6B, GYS2, HMGA2, INSR, KCNQ1, LIN28A, MBNL3, MN1, MRTFA, MSI2, NDUFA9, NF2, NHS, NPFFR2, NTF3, PAAF1, PGR, PPP6R3, PRXL2A, PTPN13, PTPRO, PUDP, SLC37A1, ST3GAL4, ST8SIA1, STAT5B, TFR2, TRPC5, VEGFD, VPS13B, WWC3, ZNF423
Column: 12711_2025_950_MOESM6_ESM.xlsx-Table_S6_Downstream_results-Genes

Paper: PMC11863791
